Source: Rummagene, which extracts columns of genes from supplementary tables. Genes are given as human symbols even where the study used another organism, and not in the table's order.

Genes (13): CCNB1 CCND1 CCNE1 CDK2 CDK4 CDK6 CDKN1A CDKN2D GAPDH PCNA RPL36 STAT1 TP53
Column: JCMM-22-497-s006.docx-1-Gene_name
Caption: and the mean value was used for comparative analyses. Primers are listed in Table **S1**  Table S1 Clinical and molecular pathology features of Glioma samples in association with RPL36 mRNA expression Table S2 Sequences of primers used in this study Table S3. Sequences of siRNAs used in this study Table S4 Antisense DNA tiling probes for pulldown of PLAC2 or nonsense DNA tiling probes used for ChIRP Table S5 Sequences of primers used for RIP‐PCR  Click here for additional data file

Paper: PMC5742712
